Paper: PMC12458759
Source: Rummagene, which extracts columns of genes from supplementary tables. Genes are given as human symbols even where the study used another organism, and not in the table's order.

Column: NIHMS2109557-supplement-Supplementary_Data_3.csv--base_sequence_gene_name
Genes (41): UBQLN2, DDX4, RBFOX1, ZFP36L1, DYRK3, ESR1, SYN2, U2AF2, ATXN2, NUP98, ZNF207, MATR3, CPEB4, ELN, TARDBP, MED1, TAF15, NOLC1, HSPB2, SH2D3A, BRD4, IRF6, GATA3, SYN1, YTHDF3, LGALS3, FUS, EWSR1, DYRK1A, DDX3X, CTTN, HNRNPA1, CCNT1, TP53BP1, CBX2, YTHDF2, PABPC1, RBM14, YTHDF1, NIBAN2, MID1
